Paper: PMC4687939
Source: Rummagene, which extracts columns of genes from supplementary tables. Genes are given as human symbols even where the study used another organism, and not in the table's order.

Column: pone.0145162.s003.xlsx-S3-Unnamed_0; pone.0145162.s001.xlsx-S1-Unnamed_0
Caption: a numerical difference (p = 0.105). Non-DE genes showed similar results using both technologies (**S3 Table**)  RNA-Seq and qPCR validation results and correlation coefficient (r) between the two used methodologies.(XLSX)  Click here for additional data file
Genes (9): ATF3, DLK1, DNAJA1, ELOVL6, FOS, HSPA4L, MYH10, PVALB, SCD

Column: pone.0145162.s002.xlsx-S2-Unnamed_1
Caption: 54 genes were overexpressed in IBxDU (FC ranging from 2 to 27.2) (p < 0.01)(**S2 Table**)  Genes found differentially expressed between purebred (IB) and Duroc-crossbred (IBxDU) newborn pigs.(XLSX)  Click here for additional data file
Genes (106): ABRA, ACHE, ACKR1, ALOX12B, ANKDD1B, APOM, ARHGEF37, ART5, ASB18, ASB5, ATF3, BAIAP2L2, BTG2, C10orf71, CCL19, CCL2, CD83, CDHR4, CFB, CHAC1, CHN2, CIART, CLDN7, CLDND2, CLEC4G, CLU, COXFA4L2, CTSF, CXCL13, CYSRT1, DAPP1, DIO2, DLK1, DNAJA1, EPCIP, EPHX1, ERVW-1, FAM169A, FBXO32, FDFT1, FGF21, FHL3, FMO1, FOS, FOXO3, GLUL, GNMT, GRB14, HSPA4L, HSPH1, IGSF1, IL17RC, ITIH3, KCNE5, KLHL38, KRT10, LGI1, LIX1, LMOD2, LRIG1, LRRN1, MAFF, MAP3K8, MARCO, MSR1, MYH10, MYH3, NFATC1, NOS1, NPM3, NUDT17, PAQR9, PDE7A, PDZRN3, PEX11G, PLCD1, PNPLA2, PRSS8, PVALB, PVR, RASGEF1B, RASSF4, RBM19, RERG, RETREG1, RGN, SBK2, SDCBP2, SELENBP1, SLC2A4, SLIT1, TECRL, TEX12, TF, TMEM140, TMEM52, TNC, TRIM24, TRIM63, TTC32, TTC39A, UBC, VASH2, ZFAND2A, ZFP36, ZWILCH

Column: pone.0145162.s006.xlsx-Hoja1-Gene_Name
Caption: were present uniquely in IB and 188 in IBxDU piglets. The supplementary file 6 (**S6 Table**)  Structural variants identified in 14 candidate genes (EGR2, FOS, FOXO1, FOXO3, IRF1, NOS1, TRIM63, ABRA, ATF3, TP53, HOXA9, STAT5B, ATF4 and PPARGC1B).(XLSX)  Click here for additional data file
Genes (12): ABRA, ATF3, EGR2, FOS, FOXO1, FOXO3, IRF1, NOS1, PPARGC1B, STAT5B, TP53, TRIM63
